Paper: PMC11090066
Source: Rummagene, which extracts columns of genes from supplementary tables. Genes are given as human symbols even where the study used another organism, and not in the table's order.

Column: mmc8.pdf-1-Unnamed_13
Genes (19): APOC1 APOE ARMCX1 CCL18 CD163 CD1C CD1E CLEC10A CXCL3 GEM HLA-DQA2 IL1B NAF1 S100A8 S100A9 SELENOP SLC40A1 SPP1 TREM2

Column: mmc8.pdf-2-a
Genes (11): C1QA C1QB CCL5 CD3E CD8A FOXP3 GZMA GZMK IL32 LTB TNFRSF4

Column: mmc8.pdf-2-b
Genes (7): CCL5 CD8A GNLY GZMA GZMB GZMH GZMK

Column: mmc8.pdf-2-c
Genes (5): FCGR3A S100A8 S100A9 SELENOP SLC40A1

Column: mmc8.pdf-2-cr_os
Genes (7): APOC1 APOE CCL18 CD163 MT1X SPP1 TREM2

Column: mmc9.pdf-0-EMP1
Genes (23): AGR3 BHMT BIRC5 C11orf96 CRH CST1 CXCL2 EEF1A2 FABP6 HOXB8 IL32 KRT20 KRT23 NPPC OLFM4 PCLAF PTN S100A9 TFF1 TFPI2 TK1 UBE2C VIM
